Paper: PMC13511078
Gene lists read by software from the paper's tables and supplementary files (Rummagene). Names were converted to human gene symbols, whatever the organism studied; row order is not kept.

Column: v1.xml-Table_1-Gene
Genes (10): HPRT1 CXCR3 CXCR2 CCR3 CCR4 CCR1 CCR5 CXCR5 CCR2 CXCR1
